Paper: PMC11788363
Source: Rummagene, which extracts columns of genes from supplementary tables. Genes are given as human symbols even where the study used another organism, and not in the table's order.

Column: falgy-05-1536168.nxml-Table_2-Plasma_inflammatorymarker
Genes (6): IL10, IL13, IL17A, IL2, IL22, IL5
